Paper: PMC10544355
Gene lists read by software from the paper's tables and supplementary files (Rummagene). Names were converted to human gene symbols, whatever the organism studied; row order is not kept.

Column: peerj-11-16088-s006.xlsx-SuppTable4-CRC_RankedTargetsEar-Target_Symbol; peerj-11-16088-s007.xlsx-SuppTable5-CRC_TreatmentsEarly-Target_Symbol
Caption: (Table 5), while VEGFA and PTGS2 decreased in rank (to 41 and 425 respectively) (**Tables S6**)  List of targets prioritized with adjusted weighting values to enable targets with drugs at earlier stages of development  Click here for additional data file
Genes (431): ABL1 AKT1 AKT2 ANGPT1 ANGPT2 APEX1 APP AR ATR AURKA AURKB BCL2 BCL2L1 BIRC2 BIRC3 CA1 CASP1 CASP10 CASP2 CASP3 CASP6 CCL11 CCL2 CCND1 CCR1 CCR2 CCR5 CD27 CD28 CD3D CD3E CD3G CD4 CD40 CD40LG CD44 CD70 CD80 CD86 CDC7 CDK1 CDK12 CDK13 CDK2 CDK4 CDK5 CDK6 CDK9 CEP290 CHEK1 CHEK2 COL1A2 COXFA4 CREBBP CSF1 CSF1R CSF2 CSF2RA CSF2RB CSF3R CSNK1E CSNK2A1 CUL4A CXCL10 CXCL8 DDB1 DHFR DNMT1 DNMT3A E2F1 E2F3 E2F4 E2F5 E2F6 E2F7 E2F8 EEF1A2 EGFR EGLN1 EGLN2 EGLN3 ERBB2 ESR1 EZH2 FASLG FAU FCER2 FCGR1A FGF2 FLT1 FLT3 FN1 FYN GHR GRB2 GSK3B HAVCR2 HCK HDAC1 HDAC2 HDAC4 HDAC7 HDAC8 HGF HLA-DRB1 HLA-DRB4 HLA-DRB5 HMGB1 HSP90AA1 HSPA8 ICAM1 IFNA1 IFNA10 IFNA13 IFNA14 IFNA16 IFNA17 IFNA2 IFNA21 IFNA4 IFNA5 IFNA6 IFNA7 IFNA8 IFNAR1 IFNAR2 IFNB1 IFNG IFNGR1 IFNLR1 IGF1 IGF1R IKBKB IL10 IL10RB IL11RA IL12B IL13 IL13RA1 IL13RA2 IL15 IL15RA IL17A IL17F IL17RA IL18 IL1A IL1B IL1R1 IL1RAP IL20 IL21 IL22 IL23A IL2RA IL2RB IL2RG IL31RA IL33 IL36R IL3RA IL4 IL4R IL5 IL5RA IL6 IL6R IL6ST IL9 INSR IRAK4 ITGB1 ITGB2 ITK JAK1 JAK2 JAK3 LAMA5 LCK LTBR LYN MAOA MAP2K1 MAP2K2 MAPK1 MAPK10 MAPK11 MAPK14 MAPK3 MAPK8 MAPK9 MAPKAPK2 MAPKAPK5 MCL1 MDM2 MKNK1 MKNK2 MMP1 MMP2 MMP3 MMP9 MTOR MUC1 NCAM1 NCBP1 NCBP2 NFKB1 NFKB2 NOD2 NOS2 NOS3 NPM1 NR1H2 NR1H3 NR1H4 NR3C1 NR3C2 OPRD1 OPRM1 P4HB PARP1 PARP2 PDK1 PDPK1 PGR PIK3CA PIK3CB PIK3CD PIK3R1 PIK3R2 PIK3R3 PIM1 PLK1 PLK4 POLA1 POLA2 POLD1 POLD2 POLD3 POLD4 POLE POLE2 POLE3 POLR1A PPARA PPARG PPIA PPP2CA PPP2CB PPP5C PRIM1 PRIM2 PRKCA PRKCB PRKCD PRKCE PRKCG PRKCQ PRKDC PSMA1 PSMA2 PSMA3 PSMA4 PSMA5 PSMA6 PSMA7 PSMA8 PSMB1 PSMB10 PSMB11 PSMB2 PSMB4 PSMB5 PSMB6 PSMB7 PSMC1 PSMC2 PSMC3 PSMC5 PSMC6 PSMD1 PSMD11 PSMD12 PSMD13 PSMD14 PSMD2 PSMD3 PSMD4 PSMD6 PSMD7 PSMD8 PTAFR PTGS2 PTK2B PTK6 PTPN11 RARA RBX1 RELA ROCK2 RPL10 RPL10A RPL11 RPL12 RPL13 RPL13A RPL14 RPL15 RPL17 RPL18 RPL18A RPL19 RPL21 RPL22 RPL23 RPL23A RPL24 RPL26 RPL27 RPL27A RPL28 RPL29 RPL3 RPL30 RPL31 RPL32 RPL34 RPL35 RPL35A RPL36 RPL36A RPL37 RPL37A RPL38 RPL39 RPL4 RPL41 RPL5 RPL6 RPL7 RPL8 RPL9 RPLP0 RPLP1 RPS10 RPS11 RPS12 RPS13 RPS14 RPS15 RPS15A RPS16 RPS19 RPS2 RPS20 RPS21 RPS23 RPS24 RPS26 RPS27 RPS27A RPS28 RPS29 RPS3 RPS3A RPS4X RPS4Y1 RPS5 RPS6 RPS6KA2 RPS6KA3 RPS6KB1 RPS6KB2 RPS7 RPS8 RPSA RRM2 RRM2B RXRA S1PR1 SDC1 SEM1 SERPINE1 SIRT1 SNAP25 SOD1 SRC STAT3 SYK TEC TEK TERT TFRC THRA THRB TLR4 TNFRSF10A TNFRSF10B TNFRSF13C TNFRSF17 TNFRSF18 TNFRSF1A TNFRSF4 TNFRSF8 TNFRSF9 TNFSF11 TNFSF12 TNFSF13 TNFSF13B TNFSF14 TNFSF4 TOP1 TOP2A TOP2B TP53 TSLP TUBA1A TUBA4A TUBB4A TUBB4B TXN TXNRD1 TYK2 TYMS UBA3 VAMP2 VDR VEGFA WEE1 XPO1 YES1

Column: peerj-11-16088-s006.xlsx-SuppTable4-CRC_RankedTargetsEar-Target_ID; peerj-11-16088-s004.xlsx-SuppTable2-CRC_RankedTargetsDef-Target_Symbol; peerj-11-16088-s004.xlsx-SuppTable2-CRC_RankedTargetsDef-Target_ID; peerj-11-16088-s007.xlsx-SuppTable5-CRC_TreatmentsEarly-Target_ID; peerj-11-16088-s005.xlsx-SuppTable3-CRC_-TreatmentsDefau-Target_Symbol; and 1 more
Genes (430): ABL1 AKT1 AKT2 ANGPT1 ANGPT2 APEX1 APP AR ATR AURKA AURKB BCL2 BCL2L1 BIRC2 BIRC3 CA1 CASP1 CASP10 CASP2 CASP3 CASP6 CCL11 CCL2 CCND1 CCR1 CCR2 CCR5 CD27 CD28 CD3D CD3E CD3G CD4 CD40 CD40LG CD44 CD70 CD80 CD86 CDC7 CDK1 CDK12 CDK13 CDK2 CDK4 CDK5 CDK6 CDK9 CEP290 CHEK1 CHEK2 COL1A2 COXFA4 CREBBP CSF1 CSF1R CSF2 CSF2RA CSF2RB CSF3R CSNK1E CSNK2A1 CUL4A CXCL10 CXCL8 DDB1 DHFR DNMT1 DNMT3A E2F1 E2F3 E2F4 E2F5 E2F6 E2F7 E2F8 EEF1A2 EGFR EGLN1 EGLN2 EGLN3 ERBB2 ESR1 EZH2 FASLG FAU FCER2 FCGR1A FGF2 FLT1 FLT3 FN1 FYN GHR GRB2 GSK3B HAVCR2 HCK HDAC1 HDAC2 HDAC4 HDAC7 HDAC8 HGF HLA-DRB1 HLA-DRB5 HMGB1 HSP90AA1 HSPA8 ICAM1 IFNA1 IFNA10 IFNA13 IFNA14 IFNA16 IFNA17 IFNA2 IFNA21 IFNA4 IFNA5 IFNA6 IFNA7 IFNA8 IFNAR1 IFNAR2 IFNB1 IFNG IFNGR1 IFNLR1 IGF1 IGF1R IKBKB IL10 IL10RB IL11RA IL12B IL13 IL13RA1 IL13RA2 IL15 IL15RA IL17A IL17F IL17RA IL18 IL1A IL1B IL1R1 IL1RAP IL20 IL21 IL22 IL23A IL2RA IL2RB IL2RG IL31RA IL33 IL36R IL3RA IL4 IL4R IL5 IL5RA IL6 IL6R IL6ST IL9 INSR IRAK4 ITGB1 ITGB2 ITK JAK1 JAK2 JAK3 LAMA5 LCK LTBR LYN MAOA MAP2K1 MAP2K2 MAPK1 MAPK10 MAPK11 MAPK14 MAPK3 MAPK8 MAPK9 MAPKAPK2 MAPKAPK5 MCL1 MDM2 MKNK1 MKNK2 MMP1 MMP2 MMP3 MMP9 MTOR MUC1 NCAM1 NCBP1 NCBP2 NFKB1 NFKB2 NOD2 NOS2 NOS3 NPM1 NR1H2 NR1H3 NR1H4 NR3C1 NR3C2 OPRD1 OPRM1 P4HB PARP1 PARP2 PDK1 PDPK1 PGR PIK3CA PIK3CB PIK3CD PIK3R1 PIK3R2 PIK3R3 PIM1 PLK1 PLK4 POLA1 POLA2 POLD1 POLD2 POLD3 POLD4 POLE POLE2 POLE3 POLR1A PPARA PPARG PPIA PPP2CA PPP2CB PPP5C PRIM1 PRIM2 PRKCA PRKCB PRKCD PRKCE PRKCG PRKCQ PRKDC PSMA1 PSMA2 PSMA3 PSMA4 PSMA5 PSMA6 PSMA7 PSMA8 PSMB1 PSMB10 PSMB11 PSMB2 PSMB4 PSMB5 PSMB6 PSMB7 PSMC1 PSMC2 PSMC3 PSMC5 PSMC6 PSMD1 PSMD11 PSMD12 PSMD13 PSMD14 PSMD2 PSMD3 PSMD4 PSMD6 PSMD7 PSMD8 PTAFR PTGS2 PTK2B PTK6 PTPN11 RARA RBX1 RELA ROCK2 RPL10 RPL10A RPL11 RPL12 RPL13 RPL13A RPL14 RPL15 RPL17 RPL18 RPL18A RPL19 RPL21 RPL22 RPL23 RPL23A RPL24 RPL26 RPL27 RPL27A RPL28 RPL29 RPL3 RPL30 RPL31 RPL32 RPL34 RPL35 RPL35A RPL36 RPL36A RPL37 RPL37A RPL38 RPL39 RPL4 RPL41 RPL5 RPL6 RPL7 RPL8 RPL9 RPLP0 RPLP1 RPS10 RPS11 RPS12 RPS13 RPS14 RPS15 RPS15A RPS16 RPS19 RPS2 RPS20 RPS21 RPS23 RPS24 RPS26 RPS27 RPS27A RPS28 RPS29 RPS3 RPS3A RPS4X RPS4Y1 RPS5 RPS6 RPS6KA2 RPS6KA3 RPS6KB1 RPS6KB2 RPS7 RPS8 RPSA RRM2 RRM2B RXRA S1PR1 SDC1 SEM1 SERPINE1 SIRT1 SNAP25 SOD1 SRC STAT3 SYK TEC TEK TERT TFRC THRA THRB TLR4 TNFRSF10A TNFRSF10B TNFRSF13C TNFRSF17 TNFRSF18 TNFRSF1A TNFRSF4 TNFRSF8 TNFRSF9 TNFSF11 TNFSF12 TNFSF13 TNFSF13B TNFSF14 TNFSF4 TOP1 TOP2A TOP2B TP53 TSLP TUBA1A TUBA4A TUBB4A TUBB4B TXN TXNRD1 TYK2 TYMS UBA3 VAMP2 VDR VEGFA WEE1 XPO1 YES1

Column: peerj-11-16088-s001.xlsx-SuppTable1-Version1_results-Target_ID
Caption: single output file combined these fields with the relevant pathway information for each target (**Table S1**)  Target-related results generated by the earlier version of Pathway2Targets  Click here for additional data file
Genes (423): ABL1 AKT1 AKT2 ANGPT1 ANGPT2 APEX1 APP AR ATR AURKA AURKB BCL2 BCL2L1 BIRC2 BIRC3 CA1 CASP1 CASP10 CASP2 CASP3 CASP6 CASP8 CCL11 CCL2 CCND1 CCR1 CCR2 CCR5 CD27 CD4 CD40 CD40LG CD44 CD70 CD80 CD86 CDC7 CDK1 CDK12 CDK13 CDK2 CDK4 CDK5 CDK9 CEP290 CHEK1 CHEK2 COL1A2 COXFA4 CREBBP CSF1 CSF1R CSF2 CSF2RA CSF2RB CSF3R CSNK1E CSNK2A1 CUL4A CXCL10 CXCL8 DDB1 DHFR DNMT1 DNMT3A E2F1 E2F4 E2F5 E2F6 E2F7 E2F8 EEF1A2 EGFR EGLN1 EGLN2 EGLN3 EML4 ERBB2 ESR1 EZH2 FASLG FAU FCER2 FCGR1A FGF2 FLT1 FLT3 FN1 FYN GHR GRB2 GSK3B HAVCR2 HCK HDAC1 HDAC2 HDAC4 HDAC7 HDAC8 HGF HLA-DRB1 HLA-DRB5 HMGB1 HSP90AA1 HSPA8 ICAM1 IFNA1 IFNA10 IFNA13 IFNA14 IFNA16 IFNA17 IFNA2 IFNA21 IFNA4 IFNA5 IFNA6 IFNA7 IFNA8 IFNAR1 IFNAR2 IFNB1 IFNG IFNGR1 IFNLR1 IGF1 IGF1R IKBKB IL10 IL10RB IL11RA IL12B IL13 IL13RA1 IL13RA2 IL15 IL15RA IL17A IL17F IL17RA IL18 IL1A IL1B IL1R1 IL1RAP IL20 IL21 IL22 IL23A IL2RA IL2RB IL2RG IL31RA IL33 IL36R IL3RA IL4 IL4R IL5 IL5RA IL6 IL6R IL6ST IL9 INSR IRAK4 ITGB1 ITGB2 JAK1 JAK2 JAK3 KRAS LAMA5 LCK LTBR LYN MAOA MAP2K1 MAP2K2 MAPK1 MAPK10 MAPK11 MAPK14 MAPK3 MAPK8 MAPK9 MAPKAPK2 MAPKAPK5 MCL1 MDM2 MKNK1 MKNK2 MMP1 MMP2 MMP3 MMP9 MTOR MUC1 NCAM1 NCBP1 NCBP2 NFKB1 NFKB2 NOD2 NOS2 NOS3 NPM1 NR1H2 NR1H3 NR1H4 NR3C1 NR3C2 OPRD1 OPRM1 P4HB PARP1 PARP2 PDK1 PDPK1 PGR PIK3CA PIK3CB PIK3CD PIK3R1 PIK3R2 PIK3R3 PIM1 PLK1 PLK4 POLA1 POLA2 POLD1 POLD2 POLD3 POLD4 POLE POLE2 POLE3 POLR1A PPARA PPARG PPIA PPP2CA PPP2CB PPP5C PRIM1 PRIM2 PRKCA PRKCB PRKCD PRKCG PRKDC PSMA1 PSMA2 PSMA3 PSMA4 PSMA5 PSMA6 PSMA7 PSMA8 PSMB1 PSMB10 PSMB11 PSMB2 PSMB4 PSMB5 PSMB6 PSMB7 PSMC1 PSMC2 PSMC3 PSMC5 PSMC6 PSMD1 PSMD11 PSMD12 PSMD13 PSMD14 PSMD2 PSMD3 PSMD4 PSMD6 PSMD7 PSMD8 PTAFR PTGS2 PTK2B PTK6 PTPN11 RARA RBX1 RELA RPL10 RPL10A RPL11 RPL12 RPL13 RPL13A RPL14 RPL15 RPL17 RPL18 RPL18A RPL19 RPL21 RPL22 RPL23 RPL23A RPL24 RPL26 RPL27 RPL27A RPL28 RPL29 RPL3 RPL30 RPL31 RPL32 RPL34 RPL35 RPL35A RPL36 RPL36A RPL37 RPL37A RPL38 RPL39 RPL4 RPL41 RPL5 RPL6 RPL7 RPL8 RPL9 RPLP0 RPLP1 RPS10 RPS11 RPS12 RPS13 RPS14 RPS15 RPS15A RPS16 RPS19 RPS2 RPS20 RPS21 RPS23 RPS24 RPS26 RPS27 RPS27A RPS28 RPS29 RPS3 RPS3A RPS4X RPS4Y1 RPS5 RPS6 RPS6KA2 RPS6KA3 RPS6KB1 RPS6KB2 RPS7 RPS8 RPSA RRM2 RRM2B RXRA S1PR1 SDC1 SEM1 SERPINE1 SIRT1 SMAD7 SNAP25 SOD1 STAT3 SYK TEC TEK TERT TFRC THRA THRB TLR4 TNFRSF10A TNFRSF10B TNFRSF13C TNFRSF17 TNFRSF18 TNFRSF1A TNFRSF4 TNFRSF8 TNFRSF9 TNFSF11 TNFSF12 TNFSF13 TNFSF13B TNFSF14 TNFSF4 TOP1 TOP2A TOP2B TP53 TSLP TUBA1A TUBA4A TUBB4A TUBB4B TXN TXNRD1 TYK2 TYMS UBA3 VAMP2 VDR VEGFA WEE1 XPO1 YES1

Column: peerj-11-16088-s001.xlsx-SuppTable1-Version1_results-Target_Symbol
Genes (424): ABL1 AKT1 AKT2 ANGPT1 ANGPT2 APEX1 APP AR ATR AURKA AURKB BCL2 BCL2L1 BIRC2 BIRC3 CA1 CASP1 CASP10 CASP2 CASP3 CASP6 CASP8 CCL11 CCL2 CCND1 CCR1 CCR2 CCR5 CD27 CD4 CD40 CD40LG CD44 CD70 CD80 CD86 CDC7 CDK1 CDK12 CDK13 CDK2 CDK4 CDK5 CDK9 CEP290 CHEK1 CHEK2 COL1A2 COXFA4 CREBBP CSF1 CSF1R CSF2 CSF2RA CSF2RB CSF3R CSNK1E CSNK2A1 CUL4A CXCL10 CXCL8 DDB1 DHFR DNMT1 DNMT3A E2F1 E2F4 E2F5 E2F6 E2F7 E2F8 EEF1A2 EGFR EGLN1 EGLN2 EGLN3 EML4 ERBB2 ESR1 EZH2 FASLG FAU FCER2 FCGR1A FGF2 FLT1 FLT3 FN1 FYN GHR GRB2 GSK3B HAVCR2 HCK HDAC1 HDAC2 HDAC4 HDAC7 HDAC8 HGF HLA-DRB1 HLA-DRB4 HLA-DRB5 HMGB1 HSP90AA1 HSPA8 ICAM1 IFNA1 IFNA10 IFNA13 IFNA14 IFNA16 IFNA17 IFNA2 IFNA21 IFNA4 IFNA5 IFNA6 IFNA7 IFNA8 IFNAR1 IFNAR2 IFNB1 IFNG IFNGR1 IFNLR1 IGF1 IGF1R IKBKB IL10 IL10RB IL11RA IL12B IL13 IL13RA1 IL13RA2 IL15 IL15RA IL17A IL17F IL17RA IL18 IL1A IL1B IL1R1 IL1RAP IL20 IL21 IL22 IL23A IL2RA IL2RB IL2RG IL31RA IL33 IL36R IL3RA IL4 IL4R IL5 IL5RA IL6 IL6R IL6ST IL9 INSR IRAK4 ITGB1 ITGB2 JAK1 JAK2 JAK3 KRAS LAMA5 LCK LTBR LYN MAOA MAP2K1 MAP2K2 MAPK1 MAPK10 MAPK11 MAPK14 MAPK3 MAPK8 MAPK9 MAPKAPK2 MAPKAPK5 MCL1 MDM2 MKNK1 MKNK2 MMP1 MMP2 MMP3 MMP9 MTOR MUC1 NCAM1 NCBP1 NCBP2 NFKB1 NFKB2 NOD2 NOS2 NOS3 NPM1 NR1H2 NR1H3 NR1H4 NR3C1 NR3C2 OPRD1 OPRM1 P4HB PARP1 PARP2 PDK1 PDPK1 PGR PIK3CA PIK3CB PIK3CD PIK3R1 PIK3R2 PIK3R3 PIM1 PLK1 PLK4 POLA1 POLA2 POLD1 POLD2 POLD3 POLD4 POLE POLE2 POLE3 POLR1A PPARA PPARG PPIA PPP2CA PPP2CB PPP5C PRIM1 PRIM2 PRKCA PRKCB PRKCD PRKCG PRKDC PSMA1 PSMA2 PSMA3 PSMA4 PSMA5 PSMA6 PSMA7 PSMA8 PSMB1 PSMB10 PSMB11 PSMB2 PSMB4 PSMB5 PSMB6 PSMB7 PSMC1 PSMC2 PSMC3 PSMC5 PSMC6 PSMD1 PSMD11 PSMD12 PSMD13 PSMD14 PSMD2 PSMD3 PSMD4 PSMD6 PSMD7 PSMD8 PTAFR PTGS2 PTK2B PTK6 PTPN11 RARA RBX1 RELA RPL10 RPL10A RPL11 RPL12 RPL13 RPL13A RPL14 RPL15 RPL17 RPL18 RPL18A RPL19 RPL21 RPL22 RPL23 RPL23A RPL24 RPL26 RPL27 RPL27A RPL28 RPL29 RPL3 RPL30 RPL31 RPL32 RPL34 RPL35 RPL35A RPL36 RPL36A RPL37 RPL37A RPL38 RPL39 RPL4 RPL41 RPL5 RPL6 RPL7 RPL8 RPL9 RPLP0 RPLP1 RPS10 RPS11 RPS12 RPS13 RPS14 RPS15 RPS15A RPS16 RPS19 RPS2 RPS20 RPS21 RPS23 RPS24 RPS26 RPS27 RPS27A RPS28 RPS29 RPS3 RPS3A RPS4X RPS4Y1 RPS5 RPS6 RPS6KA2 RPS6KA3 RPS6KB1 RPS6KB2 RPS7 RPS8 RPSA RRM2 RRM2B RXRA S1PR1 SDC1 SEM1 SERPINE1 SIRT1 SMAD7 SNAP25 SOD1 STAT3 SYK TEC TEK TERT TFRC THRA THRB TLR4 TNFRSF10A TNFRSF10B TNFRSF13C TNFRSF17 TNFRSF18 TNFRSF1A TNFRSF4 TNFRSF8 TNFRSF9 TNFSF11 TNFSF12 TNFSF13 TNFSF13B TNFSF14 TNFSF4 TOP1 TOP2A TOP2B TP53 TSLP TUBA1A TUBA4A TUBB4A TUBB4B TXN TXNRD1 TYK2 TYMS UBA3 VAMP2 VDR VEGFA WEE1 XPO1 YES1
